Gene lists read by software from the paper's tables and supplementary files (Rummagene). Names were converted to human gene symbols, whatever the organism studied; row order is not kept.

Genes (23): MET, MSN, ACTB, CD9, YWHAZ, HMOX1, FLOT1, PTPN1, MRC1, FGFR1, CD63, BACH1, FLOT2, PECAM1, TUBB, ENO1, GAPDH, ALDOA, EGFR, NOS2, IL6, PDCD6IP, GPC1
Column: JEV2-14-e70029-s007.docx-0-Antibody_Name

Genes (442): SDF4, COL7A1, PTPRG, CACNA2D1, COPS3, PLXDC2, CD55, KRT7, PTPRZ1, PSMA6, DYNC1H1, BST1, HEG1, FLNC, NRXN3, PSMC1, PCDHGB7, DPP4, DCTN1, PSMD7, FGFR1, THBS2, MACF1, COL12A1, PSMA3, TPM3, CST6, EPS15, MYH9, PDGFRA, APEH, PSMB4, CD109, GNAI3, PSMD4, LMNB1, PSAP, SERPINA10, FTL, AKAP12, SEMA4B, LRP8, ADAM17, NT5E, ITGAV, PCDHGA10, MERTK, RRAS2, FLNB, LGALS3BP, CGAS, LNPEP, SERPING1, SNAPIN, VTN, REEP5, TENM3, SLK, CALD1, SPRR2D, GOLM2, GPC1, PAIP1, UTRN, ITIH3, ARF4, FAT1, OLFML3, CD82, EIF3L, CLTA, TXNDC15, GNAI2, PRKCSH, MATN3, PSMD14, CD81, SERPINE2, ACTN4, TPR, SEPTIN2, RMDN3, APLP2, ECE1, PZP, UBA5, COL9A1, CRIM1, TIMP3, DKK3, PABPC4, MXRA8, CDC37, CPN1, SMPD1, PTPRJ, NES, ACHE, TPM2, VNN1, LTBP1, PFKL, DCN, KIAA0319L, SERPIND1, PCDHGC3, SIL1, IL1RAP, SERPINE1, NAP1L1, ICAM1, ACTL6A, NCSTN, FUCA2, COPS6, POSTN, NOMO3, ANPEP, MCAM, LACRT, ACTR1A, PDGFRB, COPS7A, SERPINF2, FMOD, SPON2, OSMR, G3BP2, NOTCH2, ABI3BP, SDR9C7, COL5A1, BAG3, COPS2, COL6A1, GOLIM4, PLEC, PFDN5, CPD, MAP1B, PTPRM, PLOD1, COL18A1, PPP1CA, DBN1, ACAN, ANTXR1, RHEB, EIF3F, PCDH9, VEGFC, P3H1, CLU, LRRN1, OLFML2B, PSMB2, SDCBP, LIPC, ITFG1, PRG4, NRCAM, FGF2, FLT1, XYLT1, HS3ST3A1, FKBP9, PSMD11, L1CAM, ATRN, TSN, GINM1, SERPINF1, PKHD1L1, COL2A1, BAG2, RPLP2, PSMA4, ESM1, CAPN2, AMY1B, CDH6, COPS5, SET, PVR, CAVIN1, MYH14, PSMA2, MYL6, APOA2, MAMDC2, SERPINI1, HTRA1, SERPINH1, ST8SIA2, LIPG, APOC3, PSMA7, SEMA5A, BZW1, COPS7B, SPAG9, GAS6, PCDHGA11, RABGGTB, PCDH18, CD9, VCAN, ITGB1, LUM, GNAO1, DPYSL3, APMAP, LZTFL1, MFGE8, CDH4, LRP1, AREG, CD248, FLT4, NUCB1, EIF4A1, PSMB7, ALCAM, APP, LTBP4, MEGF9, PFDN2, SRPX, COL6A2, CHL1, CNTN4, PSMC6, CD44, MARCKS, CHST3, PTGFRN, NRP1, LRRFIP1, RUVBL2, MMP1, PRSS3, MGAM2, MAP2K1, CDH11, F5, NPM1, APOA4, APOE, TGOLN2, SORT1, CADM1, SARS1, TPM1, CHST15, PLTP, CD99L2, CDH2, COPS8, XPNPEP2, PLXDC1, PPP3R1, ACE, CLNS1A, PAPPA, ADGRG2, GRN, VAT1, CSF1, NCR3LG1, IGF2, TYRO3, EIF3M, MAP4, CSPG4, KIRREL1, FTH1, NNMT, EIF3J, ATF6, NEU1, SPECC1L, GBA1, RAB32, JAG1, CRTAP, PSME2, GARS1, RUVBL1, TSPAN9, RPS3, FERMT3, DAG1, COLEC12, PSMA1, LDLR, PSMB6, C1QTNF3, RCN1, PCDH1, IGFALS, PLOD3, VCAM1, PCDH7, ABI1, PRELP, MET, SDC2, WASHC3, F13A1, AP3S1, WNT5B, NTRK3, PPP2R1A, PSMD13, DYNLT1, KIT, COPB2, SRGN, EMILIN3, THBS3, IL7R, RAP1B, C5orf15, C1R, FAT4, RARS1, SPARCL1, COL4A2, AP2S1, PTPRK, ACTN1, PCDH12, EIF4A2, CALU, MMP2, AIMP1, ITGA5, ALPL, ANGPTL4, LMNA, HSPA13, PSMC4, GFAP, ENG, TFRC, SRPX2, AXL, ST8SIA4, PPP1CB, ADGRG6, EIF3I, ADGRE5, PSMB5, GSTM3, FAM114A1, RHOG, NCAM1, PAICS, EMILIN1, DES, ALOX12B, RARRES1, TSNAX, G3BP1, CDH19, NASP, BTD, ATF6B, SPOCK1, ARMH4, VLDLR, PSMD12, COPS4, XYLT2, PPIB, ITGB3, PSMD6, GPC6, HYOU1, PCDHGA12, PFKP, LTBP2, ITGA2, OMD, TNC, LMNB2, AP1M1, LAMC2, LIMS1, F10, VBP1, KRT84, CD99, TCP1, CAPRIN1, GLA, CD276, BICD2, VNN2, PSMA5, VIM, VASN, GLIPR2, PSMC2, PSMD8, CAPNS1, PRSS23, RTN4, OS9, LOX, NTRK2, ANGPTL3, QSOX2, EIF3CL, PRMT1, SDC1, TGFB1, CCBE1, EIF3K, PSMB1, PFDN6, GNS, DSG2, PPP1R7, PCDH17, PI16, DCTN2, PROS1, RALB, ANP32E, PFDN1, HEXB, RALA, IGF2R, NECTIN3, PSMB3, LAMP2, PSMC5, TPM4, HSPG2, A2M, GOLM1
Column: JEV2-14-e70029-s009.xlsx-S1-sEVs-up-Table_S5_The_differentially_expressed_proteins_of_S1-sEVs_and_S2-sEVs

Genes (127): BAX, KHK, EXT1, LIF, IGFBP6, CYP2C8, PSME1, ACAT2, COL3A1, RNASET2, ACSL4, RGMB, VCL, NME1, CD63, LDHB, CP, NUDT5, PTPA, ARPC1B, LDHA, SEC63, FABP1, EIF5A, GNMT, PNP, MSN, ARHGDIB, GLO1, UBA1, CBLN4, PCSK9, PPARD, ATP5PO, COL5A2, ENPP2, HMGCS2, UBE2K, FTCD, NME1-NME2, PARK7, TPT1, MT-ATP8, ULBP2, ARPC2, LMAN2, UCHL1, CANT1, GLOD4, FGA, GGCX, DBT, IGFBP7, CRYL1, PEA15, PSAT1, TIE1, UBE2N, MIEN1, PCCA, MDH1, GC, CORO1C, SQOR, CYCS, HEBP2, PAM, ARHGDIA, TMEM198, GSN, FDPS, SOD1, ZMPSTE24, SEMA7A, CTSL, PRNP, ENO1, UCHL3, TIMP1, LOXL2, HKDC1, CTSZ, CPPED1, XDH, GLRX3, TAGLN2, PGAM4, UBE2V1, QSOX1, PDHA1, TPI1, SH3BGRL3, COQ5, DDAH1, PGLS, STC1, TF, TWF2, HAAO, RAB5C, PAH, ALDOA, ALDOC, ALB, SDHB, GSTP1, KPLCE, TXNL1, FAT3, ACAA2, DDT, HPRT1, DLST, RBP4, COTL1, TECR, TAGLN, PGAM1, CA2, SERPINB1, NEO1, FLOT2, CFL2, ALDH3A2, UGT1A6, SGCE, OAT
Column: JEV2-14-e70029-s009.xlsx-S2-sEVs-up-Table_S5_The_differentially_expressed_proteins_of_S1-sEVs_and_S2-sEVs

Paper: PMC11714183
